Paper: PMC8304273
Gene lists read by software from the paper's tables and supplementary files (Rummagene). Names were converted to human gene symbols, whatever the organism studied; row order is not kept.

Column: cells-10-01830.nxml--FGF
Caption: regulate numerous aspects of the cell phenotype critical for successful tissue repair (Figure 3, **Table 1**)  Biological effects of FGFs in different cell typesFGF2FGF1FGF1,FGF2,FGF9FGF1,FGF2FGF3FGF7FGF4
Genes (5): FGF2, FGF4, FGF3, FGF1, FGF7
